Paper: PMC6391207
Source: Rummagene, which extracts columns of genes from supplementary tables. Genes are given as human symbols even where the study used another organism, and not in the table's order.

Column: v1.xml-Table_2-Genetic_Characteristics
Genes (9): GRN C9orf72 CSF1R GBA1 SETX PSEN1 APP LRRK2 SPAST
